Paper: PMC9601721
Gene lists read by software from the paper's tables and supplementary files (Rummagene). Names were converted to human gene symbols, whatever the organism studied; row order is not kept.

Column: genes-13-01689.nxml--Gene
Caption: genotypes in the blood and tissue samples, 30 variations were observed in 23 genes (**Table 3**)  Summary of selected polymorphismsFOXO6PTENANKRD60ZNF717ATG3ANKRD65SIRT1DHODHCENPVGRIN3BKLF2GAREM2LONRF2SFT2D3C2CD6PRODHGSC2PSMD2ANTXR2C6orf132GNGT1MFHAS1
Genes (22): ZNF717, PRODH, PSMD2, GNGT1, MFHAS1, ATG3, PTEN, CENPV, GRIN3B, GAREM2, LONRF2, CATSPERT, ANKRD65, SIRT1, ANTXR2, KLF2, FOXO6, SFT2D3, ANKRD60, DHODH, GSC2, C6orf132
